Gene lists read by software from the paper's tables and supplementary files (Rummagene). Names were converted to human gene symbols, whatever the organism studied; row order is not kept.

Genes (26): CXCR4, ENPP3, CD34, PTGDR2, IL17A, CD69, TBX21, CD4, IL5, NCAM1, IL22, IL13, CD14, IL7R, CCR5, CCR6, CD19, KLRD1, NCR1, PTPRC, NCR2, LAMP1, KLRB1, KIT, ITGAE, IL3RA
Column: 41590_2025_2285_MOESM3_ESM.xlsx-Supp_Table_2-Flow_Cytometry_Antibodies

Genes (19): CD8A, CD163, CD274, PDCD1, FUT4, KIT, CD14, CCR7, CXCR4, ITGAE, FCGR1A, CX3CR1, CD83, MME, CD69, CD4, CTLA4, CCR5, CD19
Column: 41590_2025_2285_MOESM3_ESM.xlsx-Supp_Table_4-Oligo-conjugated_surface_protein_antibodies_AbSeq_used_for_CITEseq_experiments

Paper: PMC12571888
